Gene lists read by software from the paper's tables and supplementary files (Rummagene). Names were converted to human gene symbols, whatever the organism studied; row order is not kept.

Genes (665): ABCA6, ABCA8, ABCA9, ABI3BP, ACADL, ACP4, ACTG2, ACTN2, ADAM12, ADAM17, ADAMTS1, ADAMTSL3, ADGRB3, ADH1B, ADH7, ADHFE1, ADIPOQ, ADPGK, ADRB2, ADRM1, AGTR1, AHCY, AKAP12, ALYREF, AMPH, ANGPT1, ANGPTL1, ANGPTL7, ANK2, ANKRD65, ANLN, AOC3, AOX1, AQP4, AR, ARHGAP11A, ARHGAP20, ARHGAP39, ARHGEF26, ARMCX1, ASB2, ASB5, ASF1B, ASPA, ASPM, ASXL3, ATAD2, ATAD3A, ATIC, ATP1A2, ATP4A, ATP4B, AUNIP, AURKA, AURKB, B3GAT1, BARX1, BCHE, BCL2A1, BEND5, BEX4, BHMT2, BID, BLM, BMPER, BNC2, BORA, BRCA2, BRIP1, BUB1B, C14orf132, C16orf89, C1QBP, C1QTNF2, C1QTNF3, C1QTNF7, C3orf18, C5orf34, C7, C8orf88, CAP2, CARTPT, CASQ2, CAV1, CAVIN2, CBX7, CCDC138, CCDC146, CCDC69, CCDC80, CCDC86, CCKBR, CCL4, CCN4, CCNA2, CCNB1, CCNE2, CCNF, CDC20, CDC45, CDC6, CDC7, CDCA2, CDCA3, CDCA5, CDCA8, CDCP1, CDH19, CDK1, CDKL2, CDKN3, CDO1, CDT1, CENPA, CENPE, CENPF, CENPL, CENPM, CENPN, CENPO, CENPW, CEP126, CEP55, CFL2, CHEK1, CHEK2, CHIA, CHRDL1, CHRNA3, CILP, CIP2A, CKAP2L, CKMT2, CKS1B, CKS2, CLDN7, CLEC5A, CLMP, CNKSR2, CNN1, CNRIP1, CNTN1, COL21A1, COLEC12, COX7A1, CPA2, CPE, CPEB1, CPED1, CPOX, CRYAB, CSE1L, CSRP1, CTNNA3, CTPS1, CWH43, CXCL10, CXCL11, CXCL12, CYP1B1, CYS1, DAAM2, DBF4, DCLK1, DCN, DCTPP1, DDIAS, DDR2, DDX21, DDX39A, DEPDC1, DEPDC1B, DES, DIXDC1, DLGAP5, DNAAF5, DNMT1, DOCK3, DONSON, DPP10, DPP3, DPP6, DPT, DPY19L2, DSN1, DTL, DUSP26, DYNC2I2, DZIP1, E2F3, E2F7, EBF1, ECRG4, ECT2, EFS, EIF6, EML1, EPCAM, EPHA7, EPSTI1, ERCC6L, ERO1A, ESPL1, ESRRG, ETNPPL, EXO1, EZH2, F13A1, FABP4, FAM107A, FAM228B, FAM229B, FANCI, FAT3, FAXC, FBLN1, FBP2, FBXL13, FBXL22, FBXO5, FEN1, FERMT2, FGF10, FGF2, FHL1, FIBIN, FILIP1, FIRRM, FLNA, FLNC, FOXF1, FOXM1, FOXP2, FRRS1L, FRY, FRZB, FXYD6, GAS1, GFRA1, GGCT, GHR, GHRL, GINS1, GINS3, GLA, GLRB, GNG7, GPER1, GPM6A, GPM6B, GPR146, GPR84, GPRASP1, GREM2, GRIK3, GRP, GSTM5, GTPBP4, GTSE1, GUCY1A1, GYPC, GZMB, H1-3, H2AC14, HCAR3, HDGF, HELLS, HJURP, HLF, HMGB3, HMMR, HOMER2, HOXA2, HOXB9, HSPB3, HSPB6, HSPB7, HSPB8, HSPE1, IDO1, IGFBP6, IGSF11, INHBA, INMT, IPO4, IRAG1, ITGA1, ITGA7, ITGA8, ITGB1BP2, ITIH5, JAM2, JPT1, KCNA1, KCNA5, KCNB1, KCNE2, KCNJ15, KCNJ16, KCNK3, KCNMA1, KCNMB1, KCNMB2, KCNN3, KCNT2, KIF11, KIF14, KIF15, KIF18A, KIF20A, KIF23, KIF2C, KIF4A, KLHL41, KNL1, KNSTRN, KNTC1, KPNA2, KRT18, LAMA2, LASP1NB, LDB3, LDOC1, LGI1, LIMS2, LMOD1, LOC728392, LONRF2, LRCH2, LRFN5, LRP8, LRRN4CL, LYVE1, MAD2L1, MAGEE1, MAGEH1, MAL, MAMDC2, MAP1B, MAP7, MAPK13, MARCKSL1, MASTL, MCC, MCEMP1, MCM10, MCM2, MCM3, MCM4, MCM7, MEIS1, MELK, MFAP4, MFAP5, MGARP, MGME1, MGP, MICU3, MIF, MKI67, MMRN1, MN1, MND1, MORN5, MPDZ, MPPED2, MRGPRF, MRPS17, MSH2, MSRB3, MTFR2, MTHFD2, MXRA7, MYBL2, MYEF2, MYH11, MYL9, MYLK, MYOC, MYOCD, MYOT, MZT1, NACAD, NAP1L2, NAP1L3, NAT10, NBEA, NCAM1, NCAPD2, NCAPG, NCAPG2, NCAPH, NDC1, NDC80, NDN, NEFL, NEGR1, NEIL3, NEK2, NEXMIF, NEXN, NFE2L3, NIBAN1, NIP7, NIPSNAP3B, NLGN1, NME1, NOLC1, NPR3, NPTX1, NRXN1, NRXN3, NSG2, NUDCD1, NUDT11, NUDT15, NUF2, NUP155, NUP85, NUSAP1, ODF2, OGN, OIP5, OLFML3, OLR1, OMD, ORC1, ORC6, PABPC4L, PAK1IP1, PARPBP, PAXIP1, PBK, PBX3, PCDH9, PCLAF, PCNA, PDE1A, PDE2A, PDGFD, PDILT, PDLIM3, PDZRN4, PEG3, PENK, PGM5, PGR, PHOX2B, PHYHD1, PIGW, PIMREG, PIP4P2, PIRT, PKD2, PLA2G2C, PLA2G5, PLAC9, PLAU, PLCD4, PLCL1, PLCXD3, PLIN4, PLK4, PLN, PLP1, PLPP2, PMAIP1, PMP2, PNO1, PNPT1, PODN, POLE2, POLQ, POLR1C, POLR1G, POPDC2, PPAT, PPP1R14A, PPP1R14B, PPP1R1A, PPP1R3C, PRC1, PRELP, PRICKLE2, PRIM2, PRIMA1, PRKAA2, PRPF4, PRR7, PRRT2, PRUNE2, PSMA7, PSMB3, PSMC4, PSRC1, PTBP3, PTCHD1, PTGER3, PTN, PTTG1, PUF60, PUS7, RAB9B, RACGAP1, RAD51, RAD51AP1, RAD54B, RBM24, RBM28, RBPMS2, RCAN2, RCC2, RDH12, RELN, RERG, RERGL, RFC3, RFC4, RFWD3, RGS4, RNASEH2A, RNF150, RNF180, ROR2, RPP40, RPRM, RRM2, RRP9, RSPO2, RTL5, RUVBL1, RYR2, RYR3, SAC3D1, SACK1H, SALL2, SASS6, SCARA3, SCARA5, SCN4B, SCN7A, SCNN1B, SCNN1G, SCRG1, SCUBE2, SELENOM, SEMA3G, SERTM1, SETBP1, SFRP1, SGCA, SGCG, SGO2, SH3BGR, SH3GL2, SHCBP1, SHISAL1, SIGLEC11, SKA1, SKA3, SKP2, SLC25A39, SLC25A4, SLC52A2, SLC5A7, SLC60A1, SLIT2, SLITRK5, SMAD9, SMC2, SMC4, SMOC2, SMPX, SMTN, SMYD1, SNAP25, SNAP91, SNRPB, SNRPD1, SNRPF, SOD3, SORBS1, SORCS1, SPARCL1, SPC25, SPINT2, SRPX, SSBP2, STARD9, STAT1, STIL, STIP1, STMN2, STON1, STUM, SUSD5, SYNC, SYNM, SYNPO2, TAC1, TACC3, TACR2, TAFA4, TAGLN, TAP1, TBC1D31, TCEAL2, TCEAL7, TCF19, TCF7L1, TDRP, TEAD4, TENT5B, TFDP1, TGFB1I1, TIMP3, TMEM100, TMEM178A, TMEM35A, TMEM47, TMOD1, TMTC1, TOP2A, TOX, TPX2, TREM1, TRIM50, TRIP13, TRPC1, TSLP, TSPAN18, TSPAN2, TTK, TTLL7, TXLNB, UBE2C, UBE2QL1, UBE2S, UBE2T, UHRF1, UNG, VGLL3, VIP, WARS1, WDHD1, XKR4, XPO4, YDJC, ZBTB16, ZCCHC18, ZFP2, ZFPM2, ZMYND19, ZNF367, ZNF385B, ZNF385D, ZNF423, ZNF471, ZNF536, ZNF540, ZNF546, ZNF626, ZNF677, ZWILCH, ZWINT
Column: peerj-09-10682-s012.xls-Sheet1-genesymbol
Caption: —logFC—and adjusted P-values of the 713 candidate genes  Click here for additional data file

Paper: PMC7938783
